Paper: PMC6925517
Gene lists read by software from the paper's tables and supplementary files (Rummagene). Names were converted to human gene symbols, whatever the organism studied; row order is not kept.

Column: 12931_2019_1214_MOESM17_ESM.xlsx-Add_file_17-Unnamed_0; 12931_2019_1214_MOESM14_ESM.xlsx-Add_file_14-Unnamed_0; 12931_2019_1214_MOESM12_ESM.xlsx-Add_file_12-Unnamed_0
Caption: 0.16. Digitoxin dependent changes can be seen in Additional file 16 (inflammation), Additional file **17**  Additional file 17. Comparison of genes down-regulated by digitoxin and gene therapy in IB3-1 cells compared to controls by RNA-seq and annotated to fibrotic processes versus Affymetrix log2 expression fold-changes from CF patients treated with 0.1 mg daily digitoxin for 28 days (pre-treatment vs post treatment, Zeitlin et al, 2017)
Genes (48): ADAM23 ADD2 ARVCF BOC CADM3 CCL5 CD1D CDC42EP1 CDH6 CELSR1 CNTNAP3 COL6A1 COL6A2 CSTA CX3CL1 CYFIP2 DDR2 EDA EGFL7 ENG FEZ1 FLRT2 IGSF9B IL32 ITGA1 ITGA4 JAM2 LEF1 LPXN MERTK NCAM1 NCAM2 NECTIN4 NLGN4Y NT5E PCDH1 PCDH18 PCDH20 PCDHGA11 PLXNC1 PTPRM ROBO1 RPSA S100A8 SDK1 SNED1 TENM4 TGFBR2

Column: 12931_2019_1214_MOESM18_ESM.xlsx-Add_file_18-Unnamed_0; 12931_2019_1214_MOESM9_ESM.xlsx-Add_file_9-Unnamed_0; 12931_2019_1214_MOESM15_ESM.xlsx-Add_file_15-Unnamed_0
Caption: be seen in Additional file 16 (inflammation), Additional file 17 (fibrosis) and Additional file **18**  Additional file 18. Comparison of genes up-regulated by digitoxin treatment and gene therapy in IB3-1 cells compared to controls by RNA-seq and annotated to epithelial differentiation processes versus Affymetrix log2 expression fold-changes from CF patients treated with 0.1 mg daily digitoxin for 28 days (pre-treatment vs post-treatment, Zeitlin et al, 2017)
Genes (82): ALDH1A3 AMH ANXA1 APLN AREG BMP2 CAV1 CBR1 CCND1 CD24 CDC25B CDKN1C CNTFR COBL CST3 DKK1 DMBT1 DNM2 DSP EFNB2 ENC1 EREG FMR1 FOXA1 FOXC1 FSTL3 GATA2 GATA6 GCNT1 HMGCS1 IRS2 IRX1 IRX5 ITGA6 KDM1A KRT8 KRT81 LAMA5 LDOC1 LHFPL2 MAMLD1 METRN MGST1 MYCL NCS1 NEDD4L NRG1 NTN1 PCNA PDLIM5 PERP PLK2 PTCH1 PTPRO RAP1GAP2 RHOBTB3 RTN4R S1PR5 SDC1 SEMA7A SFN SIX2 SLIT2 SMARCA2 SNAP25 SOD1 SOX11 SOX4 STK11 SULF2 TAGLN TBX3 TFCP2L1 TJP2 TYMS TYRO3 VAMP7 VDR WNK4 WNT5A WNT7B ZBTB1

Column: 12931_2019_1214_MOESM16_ESM.xlsx-Add_file_16-Unnamed_0; 12931_2019_1214_MOESM11_ESM.xlsx-Add_file_11-Unnamed_0; 12931_2019_1214_MOESM13_ESM.xlsx-Add_file_13-Unnamed_0
Caption: towards down-regulation, but the overall gene set shift was not significant (Fig. 7b, p= 0.**16**)  Additional file 16. Comparison of genes down-regulated by digitoxin treatment and gene therapy in IB3-1 cells compared to controls by RNA-seq and annotated to inflammatory processes versus Affymetrix log2 expression fold-changes from CF patoents treated with 0.1 mg daily digitoxin for 28 days (pre-treatment vs post-treatment, Zeitlin et al, 2017)
Genes (84): ACKR1 ADAM23 BIRC2 BST2 C1R C1S C4A C5 CCL20 CCL5 CD14 CD1D CFB CHI3L1 CX3CL1 CXCL1 CXCL10 CXCL11 CXCL2 CXCL3 CXCL8 DDX60 DHX58 EDA EDA2R EGR1 FLRT2 FYN GGT5 HERC5 HP IDO1 IFIH1 IFIT1 IFIT2 IFIT3 IFNB1 IFNL1 IGFBP4 IKBKB IL17RD IL6 ITGA1 ITGA4 JAK2 LAMP3 LEF1 LRAT MRAS MSC MT3 MYNN NCAM1 NFKB2 NRG2 NUPR1 OAS1 OAS2 OASL OGG1 PDGFA PDGFRB PIK3AP1 PIK3CD PPARG PRDM5 RELB RNASEL S100A8 SAA2 SAA4 SERPINA1 SERPINA3 SMPDL3B SUSD4 TIMP4 TIRAP TNFAIP3 TNFRSF1B TNFRSF9 TNFSF12 TNFSF13 TREM2 TRIM22

Column: 12931_2019_1214_MOESM7_ESM.xlsx-Add_file_7-Unnamed_0
Caption: set of 2003 genes altered by both treatments compared to IB3–1 controls (p < 4.**7**)  Additional file 7. Genes up-regulated by both digitoxin treatment and gene therapy
Genes (403): ABHD12 ABHD5 ACADSB ADAT3 ADGRG6 AFG2B AGPAT5 AIFM1 AKAP12 ALDH18A1 ALDH1A3 ALS2CL AMH AMIGO2 AMOT ANKHD1 ANKLE1 ANKRD9 ANXA1 ANXA8 ANXA8L1 AOC2 AOC3 AOX1 AP1M1 APLN AQP3 AQR AREG ARHGAP45 ARHGEF10 ARMC5 ASAH1 ASIC3 ATP5F1D ATP8B1 ATP8B3 AVPI1 BAZ1A BCAM BEX1 BMP2 BORCS6 BRCC3 BRIX1 C19orf33 C5orf46 CAD CAMK2N1 CARS2 CAV1 CBR1 CBR3 CCBE1 CCND1 CCNDBP1 CCNH CCNQ CCT5 CCT8 CD24 CD44 CD68 CD9 CDC123 CDC25B CDC42EP3 CDKN1C CDR2L CFAP119 CIART CLN8 CNTFR COBL COG7 COL12A1 COPB1 COX5A CPA4 CPNE7 CRLS1 CRNKL1 CST3 CTNNAL1 CYB5D1 DAPK3 DAZAP2 DCAF4 DDHD1 DEPDC7 DHRS7 DKC1 DKK1 DMBT1 DMRTA2 DNAJB1 DNM2 DONSON DSP DSTN DUSP4 DYNC1H1 DYNLRB1 EBP EBPL EFNB2 ELL2 ELOVL4 ELOVL7 EMP1 EMP3 ENC1 ENDOG ENO1 EPPK1 EREG ETS2 F2R F3 FAM171A1 FAM217B FAM222A FAM50A FASTKD5 FBXL14 FEM1A FGD6 FKBP1A FLNA FMR1 FOXA1 FOXC1 FOXO1 FST FSTL3 FUCA1 FUS GATA2 GATA6 GBX2 GCNT1 GDA GNB3 GOT2 GPRC5A GREB1L GTF2I HACD1 HACD3 HAS3 HAUS2 HEBP1 HERC3 HES4 HES7 HHAT HM13 HMGB3 HMGCS1 HNRNPM HSPA12A HSPA14 IDH3B IDI1 IDI2 IDS IER5L IFFO1 IL18 INA IRS2 IRX1 IRX5 ITGA6 KCNJ14 KDM1A KEAP1 KIF5A KIFBP KRT8 KRT81 LAGE3 LAMA5 LDHB LDOC1 LEO1 LHFPL2 LIFR LMNB1 LMO7 LPCAT3 LPIN1 LRRC8C LTA4H MAMLD1 MAP3K1 MAP7 MCTP1 MEGF10 METRN MEX3C MGST1 MGST3 MIDN MLKL MN1 MROH6 MRPS30 MTARC2 MTFR2 MTMR9 MYB MYCL MYO1B MYOF NAA16 NAT1 NBEAL2 NCS1 NEDD4L NMU NPTX1 NPTXR NR1D1 NRG1 NTN1 NUDT19 OAT OGFOD1 P2RY11 PADI2 PAQR6 PASK PCNA PDCD6 PDCD7 PDGFRL PDLIM5 PEG10 PER2 PER3 PERP PFKFB2 PGD PGM3 PIANP PITRM1 PLEC PLK2 PM20D2 PMEPA1 PNP POLR3F POLRMT PPP1R3B PRDX2 PRNP PTCH1 PTGES PTPN1 PTPN6 PTPRO PYGL RAB11FIP1 RAB27B RAE1 RAP1GAP2 RASAL2 RBBP6 RBM24 RBPMS RGS2 RHBDL1 RHOBTB3 RHOV RIMKLB RIN2 RNF113A RNF144B RPP25 RPP38 RRBP1 RRM2 RRP1B RTL8C RTN4R S100A10 S100A6 S1PR5 SACK1D SAMHD1 SATB2 SC5D SCARA3 SDC1 SDF2L1 SEC24D SEMA7A SFN SFT2D2 SGPP1 SIK1 SIM2 SINHCAF SIX2 SKP2 SLC10A3 SLC16A7 SLC22A5 SLC26A2 SLC30A3 SLC5A6 SLC7A2 SLIT2 SMARCA2 SMOC1 SNAI2 SNAP25 SNX14 SOD1 SOX11 SOX4 SRXN1 SSR4 STEAP4 STK11 STK26 STK35 STK38L STX4 SULF2 SYCP2L TAGLN TARS3 TBC1D4 TBX3 TEAD4 TEF TEP1 TFAP4 TFCP2L1 TJP2 TLNRD1 TMEM158 TMEM185A TMEM50B TMEM51 TMEM97 TNFSF9 TNXB TOP1 TPM4 TPP2 TRIR TRPC4AP TSLIG3B TSPAN13 TTLL12 TUBA1A TUBA4A TUBB3 TUSC3 TYMS TYRO3 UBE2G2 UBE2QL1 UQCRC2 USP7 VAMP7 VCL VDR VMA21 VPS16 VPS37A WBP11 WDR37 WDR55 WNK2 WNK4 WNT5A WNT7B WNT9A XPA YARS2 ZBTB1 ZFP36L2 ZNF121 ZNF221 ZNF253 ZNF440 ZNF443 ZNF486 ZNF503 ZNF546 ZNF622 ZNF699 ZNF714 ZNF718 ZNF732 ZNF791 ZNF85 ZNF878 ZNF880

Column: 12931_2019_1214_MOESM8_ESM.xlsx-Add_file_8-Unnamed_0
Caption: were reduced by both (blue vertical bar on left axis; also see Additional file **8**)  Additional file 8. Genes down-regulated by both digitoxin treatment and gene therapy
Genes (567): ABCG1 ACCS ACKR1 ACOT2 ACTA2 ADAM23 ADAMTS17 ADAMTS2 ADAP1 ADD2 ADGRG2 ADGRL2 AGA AGFG2 AGT AHRR AKNA ALDH1L2 ALDH2 ANK3 ANKAR ANKDD1A ANKRD6 ANPEP AOPEP AP4S1 APBB2 APOL6 APOM ARAP2 ARHGAP32 ARHGEF37 ARNT2 ARSJ ARVCF AS3MT ASS1 ASTN2 ATG7 AZI2 BACE1 BACE2 BBC3 BCAT1 BCDIN3D BEST1 BEX2 BICC1 BIRC2 BMPR2 BOC BOLA1 BRCA2 BRSK1 BST2 C11orf86 C19orf73 C1QTNF1 C1R C1S C3orf18 C4A C5 C8orf33 CACNG7 CADM3 CADPS2 CASZ1 CC2D1B CCDC152 CCDC171 CCDC3 CCDC69 CCDC71 CCDC80 CCL20 CCL5 CD14 CD1D CDC42EP1 CDH6 CDKN2C CELSR1 CFB CH25H CHI3L1 CHLSN CIB2 CLGN CLIP3 CLMP CMC1 CMKLR2 CNOT12 CNTNAP3 COCH COL2A1 COL6A1 COL6A2 COX19 COXFA4L2 CPQ CRELD1 CRELD2 CSAG2 CSKMT CSPG5 CSTA CTAGE4 CTAGE9 CTSO CX3CL1 CXCL1 CXCL10 CXCL11 CXCL2 CXCL3 CXCL8 CXXC5 CYFIP2 CYP2R1 CYP4V2 CYP4X1 CYRIA DAAM2 DAGLA DDIT3 DDR2 DDX60 DET1 DHRS2 DHRS3 DHRSX DHX58 DISP1 DKK3 DLX4 DMTF1 DNAH1 DNAJC4 DOCK10 DUSP15 DUSP6 DUSP8 EBAG9 EDA EDA2R EFEMP2 EGFL7 EGR1 EHBP1L1 EIF4E3 ELAPOR2 ELMO1 EML2 ENG ENHO EPB41 EPHB6 ERICH5 ESRP1 ETFDH EVC2 EXOG EXT1 FAAH FAM124A FAM131B FAM149A FAM181B FAM20A FAM221A FAM234A FAR2 FBLL1 FBN2 FBXO36 FBXO48 FEZ1 FGF12 FGF21 FIBIN FIS1 FLRT2 FOXO4 FOXP1 FOXP2 FRY FUOM FYCO1 FYN G0S2 GAB2 GAD1 GALM GALNT12 GALNT16 GAMT GBP4 GDF15 GGT5 GIMAP2 GJC2 GLYCTK GMPR GPM6A GPR37 GPRASP1 GPRASP2 GPRC5C GRB14 GSAP GTPBP2 GUCY1B1 H1-4 H2BC9 HAND2 HBQ1 HCAR2 HCFC2 HENMT1 HERC5 HERC6 HMBS HMMR HOXA7 HOXB3 HOXB4 HOXD8 HOXD9 HP HR IAH1 IDO1 IFI27L2 IFIH1 IFIT1 IFIT2 IFIT3 IFNB1 IFNL1 IGFBP4 IGSF3 IGSF9B IKBKB IL17RD IL32 IL6 INHBE IQGAP2 ITGA1 ITGA4 JAK2 JAM2 JRKL KBTBD11 KCNK13 KCNT2 KCTD14 KCTD21 KIF21B KIF7 KLF15 KLHL5 KLHL9 KLK1 KMT5B LACC1 LACTB2 LAMP3 LEF1 LENG1 LIF LIMD2 LOC728392 LOC728743 LPXN LRAT LRCH2 LRG1 LRRC61 LRRCC1 LTBP1 LUC7L2 LURAP1 LYSMD4 LZTS1 MAMDC4 MAML2 MAN1B1 MAN2B2 MAOB MAP4K4 MAP7D2 MAP9 MAPK11 MAST4 MCRIP1 ME3 MED13L MEGF8 MERTK MFAP3L MGAT3 MGST2 MKX MLLT3 MMP19 MOXD1 MRAS MRC2 MRPL57 MRPS28 MSANTD2 MSC MSH5 MSI1 MT3 MTMR11 MXRA5 MYNN MYRF NAB2 NAP1L5 NCAM1 NCAM2 NCKAP5 NCOA1 NDUFAF3 NDUFB9 NECTIN4 NEMP2 NFE2L3 NFKB2 NGF NGLY1 NIBAN1 NICN1 NIPAL2 NLGN4Y NME4 NMNAT3 NMRAL1 NOTCH3 NPEPL1 NRG2 NT5E NUDT1 NUDT17 NUDT22 NUP210 NUPR1 OARD1 OAS1 OAS2 OASL OBSCN OGFOD3 OGG1 OPLAH OSCAR P2RX4 PABPC1 PABPC3 PARP8 PCDH1 PCDH18 PCDH20 PCDHGA11 PCLO PCSK6 PCSK7 PDE8B PDGFA PDGFC PDGFRB PDIA4 PDZD4 PECR PGAP3 PIK3AP1 PIK3CD PIR PIWIL4 PLA2R1 PLAAT3 PLCD1 PLCG2 PLEKHA4 PLOD1 PLXNC1 PNMA8A POLD4 PPARG PRDM5 PRICKLE4 PRR15 PRR4 PTPN13 PTPRG PTPRM RAC3 RBM11 RBMS3 RBP1 RBP7 RBPMS2 RECK RELB RFX3 RGL1 RGS3 RGS7 RIN3 RLN2 RMND5B RNASEL RNF128 RNF150 ROBO1 ROBO3 ROGDI ROR2 RPL12 RPL15 RPL22L1 RPL28 RPL32 RPL9 RPS4Y1 RPS6 RPS6KC1 RPSA RPSA2 RTKN RTP4 S100A8 S100P SAA2 SAA4 SAMD12 SASH1 SDK1 SDR42E1 SECISBP2 SEMA4G SERP2 SERPINA1 SERPINA3 SETD5 SGPP2 SH2B3 SHF SHISA3 SIAE SLC15A3 SLC16A9 SLC1A1 SLC20A2 SLC2A10 SLC2A11 SLC37A2 SLC40A1 SLC4A2 SLC6A9 SLC7A1 SLC8A1 SLCO2A1 SMPDL3B SNED1 SNX19 SPINT1 SPX SRRM3 ST3GAL5 ST6GAL1 ST6GALNAC3 STAC2 STK3 STK32A STON1 SUMF1 SUSD4 SYBU SYNE1 SYNPO SYT1 SYT12 SYTL4 TADA3 TATDN2 TBC1D10A TBCEL TCEA1 TCEAL2 TCF25 TCTA TENM4 TERF1 TESK1 TGFBR2 THRB THTPA TIGD2 TIMP4 TIRAP TM6SF1 TMEM130 TMEM169 TMEM218 TMEM234 TMEM54 TMEM59L TMT1B TNFAIP3 TNFRSF1B TNFRSF9 TNFSF10 TNFSF12 TNFSF13 TNRC18 TPK1 TRAF1 TRANK1 TREM2 TRIB2 TRIM22 TRIQK TRPS1 TSLP TSPAN31 TSPAN7 TTC28 TTC39B TUBB2B UBE2E2 UBXN2B UIMC1 UNC5B UQCC2 USP18 VLDLR WNT6 XPC XRRA1 YPEL2 YY2 ZBTB42 ZBTB46 ZC2HC1A ZFAND1 ZFAND2A ZFAND2B ZFP62 ZG16B ZMAT5 ZMYND15 ZNF202 ZNF467 ZNF524 ZNF599 ZNF620 ZNF704 ZNF76 ZNF772 ZNF821 ZNF853
